Paper: PMC10904799
Gene lists read by software from the paper's tables and supplementary files (Rummagene). Names were converted to human gene symbols, whatever the organism studied; row order is not kept.

Column: 41467_2024_46159_MOESM1_ESM.pdf-5-Unnamed_11
Genes (12): ATF4 BAX CD48 CDK4 CDKN1B KIT MAZ MYCN NOLC1 PTEN RPL23 RPL5
